Paper: PMC12404941
Source: Rummagene, which extracts columns of genes from supplementary tables. Genes are given as human symbols even where the study used another organism, and not in the table's order.

Column: DataSheet1.xlsx-Table_S2-Table_S2_Screened_set_of_exosomal_genes
Genes (838): ITGB4, EMG1, AQP1, SLIT2, ATP13A2, SLC12A9, H4C2, STXBP2, TGFB1, APP, OMD, ADAM10, MTREX, ROBO4, SCARB1, HIF1A, VMO1, RPL5, VPS37D, EXOSC2, ATP9A, HNRNPK, PDIA6, DSP, MDH2, TUBB4B, WDR43, RAN, FTL, EPS8, CUBN, NCKAP1, NCBP1, MPHOSPH6, HSPA4, TF, PLXNB2, H4C1, GOT2, RPS14, ATP6V0D1, ZCCHC8, ACTR3C, H2BC18, ANXA4, THSD4, METRNL, GSTM2, DBI, PABPN1, PGAM1, YWHAG, FTH1, EXOSC3, GLIPR2, ANGPTL1, CLIC1, RPS7, HEATR1, ZFP36, NRDE2, EXOSC5, GNAI2, RHOF, GARS1, RPS26, PTEN, VCL, PGLS, MYO1C, SMPD3, TMPRSS2, SYPL1, SERINC2, KRR1, RAB10, TXN, TNFRSF1A, MSN, ZFC3H1, C1QTNF3, RHBDD1, RPL24, CPNE3, ALDOC, CAPZA1, APAF1, FASLG, TENT4B, RRP7A, FAM168B, ACLY, CPNE8, PHB1, GNA13, ARF3, UTP18, ACY1, RPS16, ESD, H4C15, YWHAQ, TMEM38A, CCT4, THBS1, EIF6, WDR74, PSAT1, LRRN4, PDCD10, NLRP3, ANXA1, ALYREF, S100A16, SMPDL3B, CLIC4, H4C6, MMP14, CD101, TNF, NEDD4L, PRNP, RPS23, LSR, ANXA2, TP53, EIF4A1, PABPC1, TALDO1, CLU, CKB, RPL30, COL18A1, TIMD4, HDGF, WDR75, CLTC, TMC5, ELAVL1, EPS8L2, RAB22A, SCPEP1, CBR1, SERPINB3, TMT1A, ANGPTL6, PRR27, APRT, RAB27A, TTC38, GNAQ, EGF, RPS4X, LTF, RPS28, DYNC1H1, CST3, ATP6AP2, RPL11, ACE, SLC2A1, NME1, AQP2, MYOC, RPS19, ACTN4, YWHAH, EEF2, TSG101, ASAH2, PARN, PKD1, LGALS9, TUBB, CXCL12, RPL22, PIP, TBC1D10A, ARF6, LRRK2, LRG1, LAMA5, RAB7A, PROM1, MTHFD1, GSN, HP, ITCH, KRT13, GPRC5C, HSP90AA1, ATP5F1B, AMBP, NAGLU, CYSTM1, RPS3, BAG6, VAMP8, VAT1, HSP90AB1, CRYAB, EHD4, GSTP1, DNTTIP2, ATP5F1A, SDC4, HPSE, CA4, GNG7, HNRNPM, NAT10, WDR46, FCF1, ACTN1, DNHD1, TUBA4A, HSPA12A, MPO, CNP, GNB2, AATF, ARHGDIB, ADGRE5, HGS, NUTF2, ST13, CHMP3, FSAF1, PDZK1IP1, PGD, PCBP1, SKIC2, RAB21, RUVBL1, RPS8, CD44, CAND1, ATP1B1, CEACAM5, NOP56, THY1, GNG12, S100A4, ALDOA, NOL7, SORD, ITGAV, HSPA1A, NDST2, RNH1, PSMA5, KHSRP, SLC12A3, TMEM52B, MAPT, ACTB, COTL1, WDR36, PRKAR2A, H4C5, SFT2D2, RPE, PRDX6, RPS2, CDC42, VDAC1, PPIB, SLC44A2, RPS18, EML5, LAP3, ITFG1, MME, CCT3, DDTL, TBC1D21, RCL1, SAA4, PLD3, CTNNB1, SNU13, FABP5, CRISPLD1, DIS3, EIF2S3, NVL, OLFM4, ZNF114, AHCY, PNO1, SHMT2, CFL1, AHSG, RPL10A, SERBP1, CAPG, CCT6A, PDCD1, TLN1, LAMP1, PGLYRP1, IMP4, RPSA, ABHD14B, UBE2N, F11R, SNCA, ALDH1A1, STAM, ANPEP, ZNHIT6, RDX, GIPC2, EPCAM, HSPA8, IGSF8, MAN2A1, ITGA4, HINT1, SBSN, CCT2, PEBP1, PSMA4, EXOSC4, VPS4B, GPC1, EPB41L2, PGM2, TOM1, RALA, LAMC1, ACTR2, RPS3A, B2M, VASN, BMS1, TUBB8B, RPL27, PFKL, WNT5A, AGRN, CD81, FAM209A, RPS13, CHMP2A, ADAM17, ZG16B, CD82, KPRP, UGP2, PGAP6, RNPEP, SNF8, RPS6, NEDD4, EXOSC10, C1RL, BST2, ARPC5L, LCP1, SNAP23, S100A11, ARRDC1, HLA-DRB1, CD86, PTER, RPL23A, CD55, YBX1, CD63, ANXA6, NPEPPS, HSPD1, NPNT, ZC3HAV1, PRXL2B, CHMP5, SFN, POTEI, ANXA11, TPI1, ATIC, KRAS, PSMA7, RPL37A, APOA1, PHGDH, S100A14, UTP6, MMP9, MAPK1, DAAM2, HSPA5, RRAS, CANX, RIDA, TSPAN6, SPATA31H1, PARK7, H3C6, GGT1, RBM7, GANAB, NXPE4, HSP90B1, VPS28, CORO1A, SERPINB9, UBE2V1, H4C12, RAB5A, PSMB2, AKR1A1, NDFIP1, CTDSPL, ARPC5, PNP, C11orf52, C19orf18, PGK1, TMEM256, LDHB, NT5E, CAB39, CCT5, RPS11, MYO5C, LDHA, CDH1, NIP7, PM20D1, UTP20, ITGB3, BRAF, MAPK3, ENPP4, TMC4, EXOSC9, PKD2, TUBB6, H3C14, IL1B, SERPINA5, NME2, HNRNPA2B1, SERPINA4, POTEE, SMR3B, MEP1A, PPIA, NCSTN, POTEJ, PDCD6IP, SERPINF1, EEF1A1, EZH2, BSG, ARL15, RPS19BP1, TCP1, MRAS, H2AC12, LGALS3BP, CAPZB, H4C11, VTN, GAPDH, ACY3, USP36, ACSL4, RAB14, ITM2B, KRT10, PRDX5, DSC2, RAB5C, CALML3, ZNF486, PSMA2, HBA1, ENO1, PABPC1L2A, SIRT1, NOL6, SCRN2, MVP, PRKRIP1, SLC6A13, ENDOD1, C5orf46, RPL31, SKIC3, TOLLIP, S100A8, CYB5R1, GATD1, SETX, GNG4, RAB35, RBMX, H4C9, MPHOSPH10, DHX36, FLOT1, HLA-A, CD2AP, STXBP4, RHOG, ACTBL2, H4C14, CHMP1B, PPIAL4C, RP2, STEAP3, PSMB3, MIF, RRP9, SLAMF1, SLC5A9, DDX3X, NGDN, CD248, F2, ACTA1, ITGB1, FASN, CPN2, AGO2, ANXA7, MET, AKR1B1, ARPC2, ITLN1, MFGE8, COBLL1, HBS1L, B4GALT1, ARHGDIA, RHOA, BIRC5, CD59, RAB19, CPNE9, APOE, IQGAP1, HLA-DRA, DIS3L2, PSMA1, A2M, CAMP, S100A9, HSPA1B, PABPC1L2B, CHMP6, PSMA8, BROX, KRT9, GRHPR, NAMPT, STAT3, PIGR, MELTF, PCNA, EIF3H, GRN, CCN2, TPRG1L, GDI2, NSUN2, PSMB1, GRB2, SRC, EIF3B, BRK1, KPNB1, ATP6V1A, PRDX2, TFRC, ATP6V1B2, ZC3H14, RAB9A, NUCLEOLIN, HBA2, RAB5B, FAM3B, DCAF13, CNDP2, HSPA9, PRDX1, LAMP2, PKHD1, MYC, TEKTL1, RPS9, SKIC8, RAP1B, LY75, PALS2, FOXO1, PSMA3, FAM151A, CCT8, C1D, ABCB6, RAB2A, SAT2, NFKB1, HYAL1, SLC12A1, ZCCHC7, XRN1, TBL3, WARS1, GNB1, GOT1, H4C13, MTNAP1, HPX, H4C4, MUC1, GLOD4, ICAM1, CIB1, DIMT1, CAPZA2, VPS4A, SERPINA1, PAICS, GPR155, GPI, CHMP4A, STOM, SPON2, LYZ, LMAN2, LCN2, ALB, SDC1, BLVRA, CYFIP2, CRYZ, RPS17, MAN2B2, PNPT1, TMEM109, FCGBP, CSTB, ACTG1, ARF1, EIF3I, DPEP1, NFE2L2, PDCD6, NDST1, KLRK1, PSMB6, ABCB1, ANXA3, UBL3, EGFR, FBL, GSTO1, OLA1, IMP3, TLR4, ATP6V1B1, CLRN3, GCA, RAB11A, CAV1, MYO1D, JAK3, PKM, CILP2, IST1, UTP11, VIM, H3C1, GNG5, EHD1, FAH, PROM2, VEGFA, NRAS, PLAA, B3GNT8, YWHAE, LDHAL6A, PFN2, TUBB2A, EXOSC6, RRAS2, GPM6A, YWHAZ, ANXA5, CTSC, UEVLD, EEF1G, H4C16, SNX18, TSPAN1, LCK, GPRC5B, RHOBTB3, NOP58, TGFBR3, MYOF, EXOSC1, DHX37, RPL35A, RAB27B, EXPH5, VCAM1, EXOSC7, EZR, RPS25, UTP3, MAN1C1, RPS20, RPLP2, CP, ARPC3, APOA2, ENO2, RAC2, UBA1, CXCR4, RHEB, MYH9, HSPG2, RPS5, PDCD4, TKT, RPS15A, RPLP0, LRRC15, CARHSP1, TAGLN2, CAP1, EPCIP, POTEF, NHERF1, DCPS, RPS27A, CD34, CD14, TUBB3, PFN1, VTA1, IL6, ARFGEF2, TNFSF10, HMGB1, PODXL, DPP4, RPL23, HDHD2, H4C3, CD274, FN1, NEU1, MARCKS, C3, HNRNPC, UTP15, FLNA, CD9, RPL4, MYH13, DICER1, BEND7, TENT4A, RPL26, KRT1, GNAS, ANO6, RAC1, AKT1, PLG, DIS3L, MYL6, CAPN1, CHMP4B, DNAJA1, VCP, PRSS8, HNRNPH1, PEF1, GPRC5A, GNA11, IFNG, FOCAD, RACK1, WDR3, TUG1, JCHAIN, IGF1R, RAB8A, H2BC6, BASP1, TUBA1A, GOLGA7, HLA-B, ARHGAP1, EXOSC8, HNRNPA1, RAB11B, SH3BGRL, SLC3A2, CHMP4C, HSPB1, FLOT2, PLEC, COL6A1, ATP1A1, EIF2S1, GK2, LGALS3, MXRA8, SOD1, H2AC19, RPL14, ISLR, PPIAL4A, CCL2, CYSRT1, PLBD2, H4C8, LRRC57, SRI, RPL12, ACTR3, SDCBP, IDH1, ARPC4, H2AC18, CYRIB, PLD2

Column: DataSheet1.xlsx-Table_S3-Table_S3_List_of_105_exosome-related_differential_genes
Genes (105): NVL, CCT8, LGALS9, ACTB, AQP1, MFGE8, NEDD4L, FAM162A, GNG7, ANPEP, SERPINF1, FGFR2, TALDO1, PFN1, ANXA2, EXOSC7, ARPC5, FABP5, CPNE3, CLIC1, CST3, CAMP, MYO1C, TSC2, SLAMF1, OMD, NCSTN, HMGB1, HP, ABCB6, FCF1, CD55, THY1, VPS28, ARHGDIB, S100A4, BST2, ALB, RHOBTB3, GIPC2, TNFRSF1A, TOLLIP, NFKB1, DNAJA1, TBL3, GOT2, KRT1, CNDP2, ARFGEF2, CTNNB1, CCT5, SLC3A2, PDZK1IP1, GRN, PNP, ACTR3, SERPINA5, MMP9, VPS4A, MYOC, TMC5, CXCL12, SERPINB9, CYFIP2, LTF, RAC2, CD248, TPI1, CLTC, AKR1B1, EIF6, UTP18, SMR3B, S100A11, UBL3, MAN1C1, APOA1, LAMA5, TAGLN2, ZC3HAV1, ARPC2, S100A8, ITGB3, DSP, NOL7, APAF1, MYH9, GNAI2, MYH13, RALA, PLEC, LCP1, GSTM2, MYL6, EGFR, LRRC15, PIP, TXN, DBI, SDC1, ARF6, S100A9, RUVBL1, CCL2, YWHAZ

Column: DataSheet1.xlsx-Table_S4-Table_S4_Results_of_PPI_protein_network_interaction_analysis
Genes (44): ACTR3, ARF6, GOT2, CCT5, NOL7, EGFR, RAC2, APOA1, GNAI2, CCL2, FCF1, ARPC5, HP, TSC2, TBL3, PFN1, ACTB, VPS28, CTNNB1, CCT8, TALDO1, DSP, ANPEP, GRN, ANXA2, S100A8, CAMP, MYH13, MYH9, CYFIP2, MMP9, ARPC2, MYL6, EXOSC7, ITGB3, HMGB1, ARHGDIB, ALB, CLTC, NVL, LTF, FABP5, NFKB1, CXCL12

Column: DataSheet1.xlsx-Table_S4-Unnamed_1
Genes (59): TXN, DNAJA1, ARPC5, MFGE8, SDC1, MMP9, MYL6, RUVBL1, YWHAZ, MYH9, CCT8, S100A8, ACTR3, LTF, EGFR, THY1, ANXA2, PIP, APOA1, HMGB1, TNFRSF1A, UTP18, PFN1, GOT2, CCT5, HP, CTNNB1, S100A4, ARPC2, ZC3HAV1, LCP1, CYFIP2, DSP, VPS4A, FCF1, NFKB1, CST3, ALB, MYO1C, RAC2, CXCL12, S100A9, RALA, KRT1, LAMA5, S100A11, TPI1, CCL2, CLIC1, ANPEP, ITGB3, SERPINF1, TAGLN2, GNG7, NOL7, CLTC, TBL3, NEDD4L, DBI

Column: DataSheet1.xlsx-Table_S10-Unnamed_1
Genes (19): RALA, FABP5, GSTM2, SLAMF1, MYH13, S100A8, APAF1, SERPINF1, GOT2, ABCB6, RHOBTB3, TXN, TOLLIP, NOL7, ALB, CCT8, CNDP2, HP, AKR1B1

Column: DataSheet1.xlsx-Table_S10-Unnamed_4
Genes (29): CNDP2, TAGLN2, SERPINB9, ABCB6, ANPEP, MYH9, VPS28, FGFR2, CCT8, SLC3A2, TXN, ALB, S100A9, EGFR, PIP, ARF6, HP, TOLLIP, GOT2, AKR1B1, PLEC, RHOBTB3, DNAJA1, S100A8, APOA1, CTNNB1, ARPC5, GSTM2, CCT5

Column: DataSheet1.xlsx-Table_S10-Unnamed_7
Genes (15): CAMP, HP, SERPINF1, GSTM2, S100A8, FABP5, ALB, CLIC1, NOL7, TOLLIP, SLAMF1, AKR1B1, S100A4, RHOBTB3, EXOSC7
